Paper: PMC8032325
Gene lists read by software from the paper's tables and supplementary files (Rummagene). Names were converted to human gene symbols, whatever the organism studied; row order is not kept.

Column: 1518-8787-rsp-55-016.nxml--Country_C; 1518-8787-rsp-55-016.nxml--Country_identifier
Caption: interest. In the end, 15 informants participated in the interviews and no one declined (**Table 2**)  Characteristics of study participants (n = 15).*C7C6C5C4C3C2C1
Genes (6): C3, C4A, C2, C5, C7, C6
